Paper: PMC12238219
Gene lists read by software from the paper's tables and supplementary files (Rummagene). Names were converted to human gene symbols, whatever the organism studied; row order is not kept.

Column: Table6.xlsx-DEGs-id
Genes (33): ANXA10, APOBR, ARSD, ARSL, BEX5, CCN2, CCR10, CGN, CLC, CRYM, DDX3Y, EIF1AY, FCGBP, FNDC1, GAA, KDM5D, LAMB3, NMUR2, NTS, PCSK1, PKHD1L1, PRKX, REG4, RPS4Y1, SEMG1, SERPINI1, STS, TFPI2, TM4SF4, TMEM100, TRANK1, XDH, ZFY

Column: Table6.xlsx-WGCNA-ACSL5
Genes (74): ALDOA, ANXA10, APOBR, AQP5, ARHGEF18, ARSD, ATP10B, ATP9A, B3GNT6, BAIAP2L1, BBS10, BMP2, CDC42EP4, CEACAM1, CETN2, CLCA1, CLCA4, COL21A1, COL28A1, CTDSP2, DDX3Y, DNMBP, DUOX2, EIF1AY, ERAP1, FAXDC2, FNDC1, GAA, GOLM1, HS6ST1, IGF2BP3, IL22RA1, KDM3A, KHDRBS3, LMO4, MAP2, MSX1, MTRR, MTURN, MUC13, NMB, NRN1, OSTC, PAFAH1B2, PGM1, PLEKHA7, PUDP, RAMP1, REG4, RIN2, RIPK3, RPS4Y1, SDC4, SDK1, SEMG1, SMARCAD1, SMPD1, SNCA, SQOR, ST14, SULT1C2, SYAP1, THEM4, TM7SF3, TMEM100, TMEM238L, TMEM54, TOR1B, TRABD2A, TRANK1, TRMT61B, UBE2D4, UPF1, VDAC2

Column: Table7.xlsx-IDA_macrophages-Unnamed_0
Genes (1291): A1BG, AAK1, AASDHPPT, ABCA1, ABCE1, ABHD17A, ABHD5, ABI3, ACAA1, ACAP2, ACIN1, ACP5, ACSL3, ACTG1, ACTN4, ADA, ADAM19, ADAM8, ADAP2, ADGRE2, ADGRE5, ADM, ADRM1, ADSS2, AHCY, AHCYL1, AKAP13, AKAP8L, AKAP9, AKIRIN2, AKR7A2, ALDH16A1, ALDH2, ALDOA, ALKBH7, ALOX5AP, AMD1, ANAPC16, ANKH, ANKRD11, ANKRD12, ANKRD28, ANKRD37, ANP32A, ANP32B, ANPEP, ANXA11, AP1S2, AP2S1, AP3B1, AP3D1, APBB1IP, APLP2, APOBEC3A, APOBR, APOC1, APRT, AQP9, ARCN1, AREG, ARF1, ARF3, ARF4, ARF5, ARFGAP2, ARGLU1, ARHGAP4, ARHGAP5, ARHGDIA, ARHGDIB, ARHGEF1, ARHGEF10L, ARID4B, ARID5A, ARL4A, ARL6IP4, ARL8A, ARMCX3, ARPC1B, ARPC2, ARPC4, ARPC5L, ARRDC3, ASAH1, ASCC3, ASGR1, ATL3, ATP1B1, ATP1B3, ATP5F1A, ATP5F1D, ATP5F1E, ATP5MC1, ATP5ME, ATP5MG, ATP5MK, ATP6AP2, ATP6V0B, ATP6V1E1, AURKAIP1, AXL, B2M, B3GNT5, B3GNT7, BABAM1, BAG1, BAG6, BASP1, BAX, BAZ2B, BBLN, BCCIP, BCKDK, BCL2A1, BECN1, BEX4, BHLHE40, BID, BIRC3, BLVRB, BMP2K, BNIP3, BNIP3L, BOD1L1, BPTF, BRD2, BRI3, BST2, BTAF1, BTF3L4, BTG1, BTG2, BTG3, C17orf107, C1QA, C1QBP, C1orf122, C22orf39, C3AR1, C5AR1, C6orf62, CA2, CALHM6, CALM1, CAMK1, CAMTA1, CAPG, CAPZA1, CAPZB, CARD16, CARD19, CARD9, CARS2, CAST, CAT, CBX6, CCAR1, CCDC107, CCDC124, CCDC47, CCDC50, CCDC85B, CCDC88A, CCL19, CCL20, CCL3, CCL3L1, CCL4, CCL4L2, CCM2, CCND2, CCND3, CCR5, CCR6, CCR7, CCRL2, CCT7, CCT8, CD14, CD163, CD1C, CD1E, CD300A, CD300E, CD37, CD4, CD44, CD47, CD48, CD55, CD59, CD63, CD68, CD69, CD74, CD80, CD83, CD86, CD99, CDC37, CDC40, CDC42EP2, CDC42EP3, CDKN1B, CDKN2D, CEBPB, CEBPD, CEBPZ, CFD, CFL1, CFLAR, CGGBP1, CHCHD10, CHCHD2, CHMP1B, CHMP2B, CIB1, CIMAP1B, CISD3, CKLF, CKS2, CLEC10A, CLEC12A, CLEC4E, CLIP1, CLTA, CLTB, CLTC, CMTM7, CNN2, CNOT2, COMT, COPE, CORO1B, COTL1, COX17, COX20, COX5A, COX5B, COX6B1, COX6C, COX7C, COX8A, COXFA4, COXFA4L3, CPVL, CRELD2, CREM, CRYBG1, CSF3R, CSK, CSNK1G2, CST3, CST7, CSTB, CTBP1, CTBS, CTNND1, CTSC, CTSD, CTSH, CTSL, CTSS, CTSZ, CUL1, CUL4A, CXCL2, CXCL3, CYBA, CYC1, CYP2S1, DAB2, DAPP1, DAZAP1, DBI, DCXR, DDIT3, DDIT4, DDRGK1, DDT, DDX18, DDX3X, DDX3Y, DEF6, DEK, DENND1B, DESI1, DGAT1, DHRS4L2, DIAPH1, DKC1, DMXL2, DNAJA1, DNAJC1, DNAJC13, DNAJC4, DNAJC5, DNASE1L3, DNASE2, DNMT1, DNPH1, DOK2, DPP7, DPYSL2, DRAM1, DRAP1, DUSP2, DUSP23, DUSP6, DUT, DYNC1H1, DYNC1I2, DYNLL1, DYNLL2, DYRK1A, EAF1, EDEM1, EEF1B2, EFHD2, EHBP1L1, EHD1, EIF1AY, EIF2S1, EIF2S3, EIF3A, EIF3E, EIF3F, EIF3G, EIF3I, EIF3K, EIF3L, EIF4A3, EIF4EBP1, EIF4G3, EIF5, EIF5B, ELL, EMC6, ENO1, ENPP2, ENTPD1, EPRS1, EPSTI1, ERAP2, ERC1, EREG, ERH, ERICH1, ERO1A, ESYT1, ESYT2, ETS2, ETV3, EVA1B, EWSR1, EXOC6, EXOSC4, EZR, F13A1, FAAP20, FAM133B, FAM174C, FAM32A, FAM50A, FBP1, FBXL15, FBXO11, FBXO6, FBXO9, FBXW5, FCER1G, FCGR1A, FCGRT, FCN1, FDX1, FERMT3, FEZ2, FGD2, FKBP1A, FLNA, FLOT1, FNBP4, FOSB, FPGS, FPR1, FSCN1, FTH1, FUCA2, FURIN, FXYD5, FYRD1, G0S2, G3BP1, GABARAPL2, GADD45B, GADD45GIP1, GAK, GALK1, GBP4, GDI2, GID8, GIMAP1, GIMAP7, GLA, GLO1, GLRX2, GLUD1, GLUL, GMFG, GNA15, GNAI3, GNAQ, GNAS, GNB2, GNB4, GNG5, GOLGA7, GPBAR1, GPBP1, GPD2, GPR157, GPR183, GPR35, GPR65, GPR84, GPRIN3, GPX4, GRAMD1A, GRB2, GRK2, GRN, GSAP, GSN, GTF2B, GTF2F1, GTF2H5, GTF3A, GUK1, GUSB, GYG1, GYPC, H1-10, H2AJ, H2AZ2, H3-3B, H4C3, HAGH, HAPSTR1, HAX1, HBEGF, HCST, HDAC1, HEBP1, HEBP2, HECTD1, HERC1, HERPUD1, HEXB, HIF1A, HILPDA, HINT1, HINT2, HK2, HLA-B, HLA-C, HLA-DPB1, HLA-DQA2, HLA-DQB1, HLA-DRB5, HLA-F, HMGA1, HMGB1, HMGN1, HMOX1, HNRNPA0, HNRNPA1, HNRNPC, HNRNPD, HNRNPDL, HNRNPH1, HNRNPL, HNRNPM, HOOK3, HPS5, HRH2, HS3ST1, HSD17B4, HSP90AA1, HSP90AB1, HSP90B1, HSPA5, HSPA8, HSPD1, HTATIP2, HTT, HYOU1, ID3, IDH1, IDH2, IDI1, IER2, IER3, IFI35, IFI6, IFITM2, IFITM3, IL12RB1, IL16, IL1B, IL1RN, IL2RA, IL4I1, IMP3, INIP, INSIG1, IPO8, IQGAP2, IRAK3, IRF1, IRF4, IRF7, IRS2, ISCU, ISG20, ISY1, ITGB1, ITM2B, IVNS1ABP, JAK1, JAML, JARID2, JCHAIN, JOSD2, JTB, JUN, JUNB, JUND, JUP, KARS1, KAT6B, KCNK6, KDELR2, KDM6B, KIF1B, KIF5B, KIFC3, KLF10, KLF2, KLF4, KLF9, KLHL42, KMT2C, KMT2E, KPNA2, KPNA6, KRT10, KSR1, LACTB, LAMP1, LAMTOR3, LAP3, LAPTM4A, LARP1, LARP7, LASP1, LAT2, LDLR, LEPROT, LGALS2, LGALS3, LGMN, LIPA, LITAF, LMAN2, LMBR1L, LMNA, LRCH4, LRMDA, LRP1, LRPAP1, LRRC25, LRRFIP2, LSM4, LSM6, LSM7, LST1, LTA4H, LTB, LY6E, LY96, LYZ, MACROH2A1, MAF1, MAFB, MALSU1, MANF, MAP1LC3B, MAP2K2, MAP3K20, MAPKAPK2, MARCKS, MARCKSL1, MARCO, MARK2, MBNL1, MBTPS1, MCEMP1, MCM5, MCOLN1, MCOLN2, MCUB, MDM2, MED1, MED30, MEF2D, METRNL, METTL26, METTL9, MFF, MFSD1, MGAT1, MGLL, MIA2, MICOS13, MID1IP1, MIDN, MIEN1, MIF, MIMS1, MIS18BP1, MKLN1, MLF2, MMP12, MMP24OS, MMP9, MNDA, MPG, MPLKIP, MPV17, MRC1, MRPL11, MRPL12, MRPL18, MRPL21, MRPL23, MRPL28, MRPL34, MRPL4, MRPL41, MRPL54, MRPL57, MRPS16, MRPS21, MRPS34, MRPS5, MRPS6, MS4A6A, MS4A7, MSRA, MSRB1, MSRB2, MT-ATP6, MT-ATP8, MT-CO3, MT-ND3, MT-ND4, MT-ND4L, MT-ND6, MT1F, MT1X, MT2A, MTMR6, MVB12A, MXD1, MYADM, MYCL, MYDGF, MYLIP, MYO1G, MZT2A, MZT2B, N4BP2L1, NAA10, NAMPT, NAP1L1, NAPRT, NBDY, NBEAL1, NCF1, NCF4, NCK1, NDFIP1, NDRG1, NDRG2, NDUFA11, NDUFA13, NDUFA2, NDUFAB1, NDUFAF3, NDUFAF8, NDUFB10, NDUFB11, NDUFB4, NDUFB7, NDUFB9, NDUFS3, NDUFS4, NDUFS5, NDUFS6, NDUFS7, NDUFS8, NELFCD, NENF, NET1, NFAM1, NFAT5, NFKBIA, NICOL1, NINJ1, NME3, NOL7, NONO, NOP53, NOSIP, NPM1, NR4A3, NRBF2, NRDC, NRG1, NSA2, NSD1, NSUN6, NT5C, NTMT1, NUCKS1, NUDT14, NUDT16, NUDT22, NUFIP2, NXT1, OFD1, OGDH, OLFML2B, OSCAR, OSM, OST4, OSTC, OTUD1, P4HB, PABPC1, PAFAH1B1, PAK2, PANK2, PAXX, PCBP2, PCNT, PCSK7, PCYOX1L, PDCD5, PDCD6, PDE4B, PDE4D, PDE7A, PDIA3, PDIA6, PDLIM2, PDLIM7, PDXK, PEA15, PEPD, PFDN2, PFDN5, PFKFB3, PFN1, PGD, PGLS, PGPEP1, PGS1, PHB2, PHF14, PHLDA1, PHLDA2, PIK3AP1, PIK3R5, PILRA, PIM2, PIM3, PIN1, PITHD1, PKN1, PLA2G7, PLAU, PLAUR, PLBD1, PLCG2, PLD3, PLEK, PLEKHO1, PLIN2, PMAIP1, PNN, PNP, PNPLA6, PNRC1, POLB, POLE3, POLE4, POLR1D, POLR2A, POLR2B, POMP, POR, PPA1, PPDPF, PPIF, PPIL4, PPP1CB, PPP1R10, PPP1R14B, PPP1R15A, PPP1R2, PPP1R9B, PPP2CA, PPP4C, PRDX5, PRELID1, PRKAR2A, PRKCB, PRRC2C, PSMA4, PSMA7, PSMB10, PSMB7, PSMB8, PSMD14, PSMD8, PTAFR, PTBP3, PTEN, PTGES2, PTMS, PTP4A2, PTPN12, PTRHD1, PURB, PYCARD, RAB10, RAB13, RAB20, RAB29, RAB2A, RAB32, RAB5IF, RAB7B, RABAC1, RACK1, RAD23A, RALA, RANBP1, RANBP2, RAP1B, RARA, RASAL2, RASGRP2, RBCK1, RBIS, RBM12, RBM17, RBM25, RBM3, RBM39, RBMS1, RBMX, RCBTB2, REL, RELB, RER1, RETN, REV3L, REX1BD, RFK, RGCC, RGS1, RGS10, RGS19, RGS2, RHEB, RHOG, RHOH, RIN2, RIOX1, RIPK2, RNASEH2B, RNASEH2C, RNASET2, RNF114, RNF130, RNF145, RNF166, RNF187, RNF213, RNH1, RNMT, RP2, RPL10, RPL10A, RPL11, RPL12, RPL13, RPL13A, RPL14, RPL15, RPL17, RPL18A, RPL19, RPL21, RPL22, RPL22L1, RPL23, RPL23A, RPL24, RPL26, RPL27, RPL27A, RPL28, RPL29, RPL3, RPL30, RPL31, RPL32, RPL34, RPL35, RPL35A, RPL36, RPL36A, RPL36AL, RPL37, RPL37A, RPL38, RPL39, RPL4, RPL41, RPL6, RPL7A, RPL8, RPL9, RPLP0, RPLP1, RPN2, RPS10, RPS11, RPS12, RPS14, RPS15, RPS15A, RPS16, RPS17, RPS18, RPS19, RPS19BP1, RPS2, RPS21, RPS23, RPS24, RPS25, RPS26, RPS27, RPS27A, RPS28, RPS29, RPS3, RPS3A, RPS4X, RPS4Y1, RPS5, RPS6, RPS6KA1, RPS7, RPS8, RPS9, RPSA, RRAS, RUNX3, S100A10, S100A12, S100A4, S100A8, S100A9, S100B, SAMHD1, SARAF, SBDS, SCAND1, SDC2, SDE2, SDF2L1, SDHD, SEC61B, SEC62, SECTM1, SEL1L, SEL1L3, SELENOK, SELENOS, SELL, SEMA6B, SEPTIN11, SEPTIN6, SEPTIN9, SERINC5, SERP1, SERPINA1, SERPINB1, SERPINB6, SERTAD1, SF3B1, SF3B5, SFMBT2, SFT2D2, SH3BGRL3, SH3BP5, SH3KBP1, SH3RF1, SHISA5, SIGIRR, SIGLEC10, SIGLEC7, SIPA1, SIVA1, SKIL, SLA, SLC11A1, SLC15A3, SLC16A3, SLC1A5, SLC25A11, SLC25A37, SLC25A6, SLC2A3, SLC35B1, SLC38A1, SLC38A2, SLC39A4, SLC39A8, SLC3A2, SLC43A2, SLC43A3, SLC4A7, SLC66A2, SLC75A1, SLC7A5, SLC7A7, SLFN11, SLK, SLX9, SMAP1, SMAP2, SMARCC1, SMARCD2, SMC1A, SMCO4, SMDT1, SMNDC1, SMS, SNAP29, SNF8, SNN, SNRNP200, SNRNP70, SNRPA, SNRPF, SNX3, SNX9, SOCS3, SOCS4, SOD1, SOD2, SPATS2L, SPI1, SPN, SPPL2A, SQOR, SRF, SRRM2, SRSF1, SRSF9, SSR1, ST8SIA4, STARD4, STIM2, STK11, STK4, STX11, STX5, STXBP2, SUMO3, SUPT16H, SUPT4H1, SYNGR2, SYS1, SYTL3, TAF10, TAF15, TAF5L, TAGLN2, TAP1, TAP2, TARDBP, TASL, TBC1D4, TBCB, TBXAS1, TCEA1, TCEAL8, TCF12, TCIRG1, TCTN3, TENT4B, TENT5A, TERF2IP, TES, TESC, TFG, TGFB1, TGFBI, TGIF2, THBD, THBS1, THOC7, TIMM10, TIMM13, TIMM17A, TIMM17B, TIMP1, TKT, TLE3, TLR1, TLR2, TMBIM1, TMBIM4, TMED3, TMED7, TMEM123, TMEM147, TMEM160, TMEM176A, TMEM179B, TMEM230, TMEM259, TMEM273, TMEM59, TMEM70, TMSB10, TMSB4X, TMUB1, TMX1, TMX4, TNF, TNFAIP3, TNFAIP6, TNFRSF14, TNFRSF1B, TNFRSF4, TNFSF12, TNFSF13B, TNIP2, TNIP3, TOMM20, TOMM5, TOP1, TOR1AIP1, TOR1AIP2, TPM3, TPM4, TPMT, TRABD, TRADD, TRAF1, TRAF7, TREM1, TRIM22, TRIM26, TRIM8, TRIP12, TRIR, TRMT112, TSC22D2, TSEN34, TSPAN4, TSPO, TSR1, TSR3, TTF2, TUBA1A, TUBA1B, TUBGCP2, TXN, TXN2, TXNL4A, TYMP, TYROBP, UBA52, UBALD2, UBB, UBC, UBE2B, UBE2D2, UBE2E3, UBE2F, UBE2I, UBE2J2, UBE2N, UBE2S, UBR5, UBXN1, UNC119, UNC50, UNC93B1, UPF2, UPP1, UQCR10, UQCRFS1, UQCRH, UQCRQ, UROS, USF2, USO1, USP15, USP16, USP36, UTP14C, UTY, UXT, VAMP2, VAMP8, VAPA, VCAN, VCP, VDAC1, VDAC2, VDAC3, VEGFA, VHL, VIM, VMA21, VMO1, VMP1, VSIR, VTI1B, WARS1, WDFY4, WDR11, WDR18, WDR59, WSB1, WTAP, XBP1, XPO1, XRN1, YBX1, YIF1A, YIF1B, YLPM1, YME1L1, YPEL3, YTHDC1, YTHDC2, YWHAB, YWHAE, YWHAZ, ZBTB1, ZBTB33, ZBTB35, ZBTB7A, ZC3H4, ZC3HAV1, ZFP36, ZFP36L1, ZFY, ZFYVE16, ZMPSTE24, ZNF281, ZNF331, ZNF428, ZNF467, ZNF511, ZNF524, ZNF593, ZNF706, ZNFX1, ZNHIT3

Column: Table7.xlsx-M1_macrophages-Unnamed_0
Genes (1538): AAK1, ABHD17A, ABHD17C, ABHD5, ACBD5, ACOD1, ACSL1, ACSL3, ACSL4, ACTG1, ACTN1, ACTN4, ACTR2, ACTR3, ADA2, ADAM28, ADAM9, ADGRE2, ADIPOR1, ADM, ADNP, ADO, ADPRH, ADRM1, ADSS2, AFF4, AGAP3, AGFG1, AGO2, AGPS, AHCTF1, AHCYL1, AHI1, AHSA1, AK2, AKAP13, AKAP17A, AKAP9, AKIRIN1, ALDH2, ALKBH7, ALOX5, ALOX5AP, AMD1, AMPD3, ANAPC11, ANAPC5, ANKLE2, ANKRD12, ANKRD22, ANKRD28, ANP32B, ANPEP, ANXA1, ANXA2, AP1B1, AP2B1, AP2M1, APLP2, APOBEC3C, APOL2, APOL3, APOL6, AQP9, ARAP2, AREG, ARF1, ARF3, ARF6, ARHGAP18, ARHGAP21, ARHGAP31, ARHGAP4, ARID1A, ARID4B, ARL14EP, ARL4A, ARL6IP1, ARL6IP4, ARL6IP5, ARMC8, ARPC1B, ARPC4, ARPC5, ARPP19, ARRDC1, ARRDC3, ASAH1, ASAP1, ASGR2, ASL, ASPH, ATF4, ATF6, ATF6B, ATF7IP, ATG101, ATG12, ATG2A, ATP13A3, ATP2A2, ATP2B1, ATP5F1D, ATP5F1E, ATP5IF1, ATP5MC1, ATP5MC2, ATP5MG, ATP5MJ, ATP5MK, ATP5PD, ATP6AP2, ATP6V0D1, ATP6V0E1, ATP6V1B2, ATP6V1F, ATP6V1G1, ATP6V1H, ATRX, ATXN1, ATXN10, ATXN2, ATXN2L, AURKAIP1, AVL9, AVPI1, B3GNT5, B4GALT1, B4GALT5, BAG3, BASP1, BATF, BAX, BAZ2A, BBIP1, BBLN, BCAP29, BCKDK, BCL10, BCL2A1, BCL6, BCLAF1, BECN1, BET1, BFAR, BHLHE40, BIN1, BIRC3, BLOC1S1, BNIP3, BOD1L1, BORCS7, BPTF, BRAF, BRD2, BRD4, BRI3, BSG, BTG1, BTG2, BTG3, BTK, C12orf57, C17orf107, C1QBP, C1orf122, C1orf56, C3AR1, C4orf33, C5AR1, C5AR2, C9orf72, C9orf78, CAB39, CACYBP, CALM1, CALM2, CALM3, CALR, CAMK1, CAMKK2, CAMKMT, CAP1, CAPN2, CAPRIN1, CARS2, CASP4, CBX3, CCAR1, CCDC159, CCDC47, CCDC82, CCDC88A, CCDC93, CCL2, CCL20, CCL3, CCL3L1, CCL4, CCL4L2, CCND2, CCNL1, CCNT2, CCPG1, CCRL2, CD109, CD14, CD151, CD163, CD164, CD274, CD300A, CD300E, CD302, CD40, CD53, CD55, CD59, CD63, CD68, CD74, CD83, CD86, CD99, CDA, CDC123, CDC26, CDC40, CDC42, CDC42EP3, CDC42SE2, CDC5L, CDK11A, CDK13, CDKN1A, CDKN1B, CEBPB, CEBPD, CELF1, CELF2, CEP350, CFD, CFL1, CGGBP1, CHCHD1, CHD1, CHD2, CHD4, CHIC2, CHML, CHMP1B, CHMP2A, CHMP4A, CHMP4B, CHST15, CHST7, CIAO2B, CIB1, CIITA, CIMAP1B, CIRSR, CISH, CITED2, CKAP4, CKLF, CLEC12A, CLEC2B, CLEC4A, CLEC5A, CLEC7A, CLIC1, CLIC4, CLINT1, CLIP1, CLK3, CLK4, CLTA, CLTB, CLTC, CMIP, CNBP, CNDP2, CNOT2, CNOT3, COMMD1, COMMD3, COMT, COPA, COPB1, COPS2, COPS9, COPZ1, COX14, COX4I1, COX5A, COX5B, COX6A1, COX7A2, COX7B, COX7C, COXFA4L3, CPD, CPM, CPNE3, CPSF6, CPSF7, CPT1A, CREBL2, CREBRF, CREG1, CRISPLD2, CRK, CRTAP, CRYBG1, CSF1R, CSK, CSNK2A1, CSRNP1, CST3, CTBP2, CTDSP2, CTNND1, CTSA, CTSB, CTSC, CTSH, CTSZ, CUL1, CUX1, CWC15, CWC22, CXCL1, CXCL10, CXCL16, CXCL2, CXCL3, CXCL8, CXXC5, CYBA, CYFIP1, CYLD, CYP1B1, CYRIB, CYTIP, DAPP1, DAZAP1, DCAF6, DCAF7, DCTN2, DCUN1D3, DDAH2, DDIT4, DDT, DDX17, DDX21, DDX39A, DDX3X, DDX3Y, DDX6, DDX60, DENND10, DENND3, DHX15, DHX36, DIAPH1, DICER1, DNAAF1, DNAJA1, DNAJB1, DNAJB6, DNAJC13, DNAJC21, DNAJC3, DNAJC7, DNAJC8, DNASE2, DNM2, DOCK10, DOCK5, DOK3, DOT1L, DPH3, DPYD, DPYSL2, DRAM2, DRAP1, DSTN, DTNBP1, DUSP1, DUSP10, DUSP12, DUSP18, DUSP2, DUSP23, DUSP6, DUT, DYNLL1, DYNLL2, DYNLRB1, DYNLT1, ECE1, ECPAS, ECSIT, EDEM1, EEIG2, EFCAB14, EGR1, EGR3, EIF1, EIF1AD, EIF3A, EIF3B, EIF3E, EIF3F, EIF3J, EIF4A1, EIF4A3, EIF4E, EIF4EBP1, EIF4G2, EIF4G3, EIF5A, EIF5B, ELF2, ELF4, ELK3, ELOB, ELOC, EMC3, EMC4, EMC6, EML4, EMP1, ENG, ENO1, ENTPD4, ENTPD6, ENY2, EPAS1, EPB41L3, EPC1, EPM2AIP1, EPSTI1, ERBIN, ERCC1, EREG, ERGIC1, ERGIC3, ERN1, ERP44, ETFA, ETS2, F13A1, F3, F5, F8A1, FAAP20, FABP5, FAM120AOS, FAM174C, FAM177A1, FAR1, FBRS, FBXW2, FBXW7, FCAR, FCER1G, FCGR1A, FCGR2A, FCGR3A, FCGRT, FEM1A, FGD2, FGD4, FIS1, FKBP2, FKBP3, FKBP5, FLII, FLNA, FLT1, FNBP4, FNDC3A, FNDC3B, FNIP2, FOS, FOSL2, FOXK2, FOXN2, FOXO3, FOXP1, FPR1, FRG1, FRMD8, FTH1, FTL, FURIN, FUS, FYB1, G0S2, G3BP2, GAB2, GABPB1, GADD45B, GADD45GIP1, GALK1, GALNT2, GANAB, GASK1B, GBGT1, GBP1, GBP2, GBP4, GBP5, GCH1, GDI1, GDI2, GFPT1, GGA2, GJB2, GLIPR1, GLS, GLUL, GNA15, GNAI3, GNB1, GNG2, GNL1, GOLGA2, GOLGA7, GOLGB1, GOSR2, GPAA1, GPATCH2L, GPCPD1, GPN1, GPR108, GPR132, GPR35, GRINA, GSDMD, GSTO1, GTF2B, GUK1, H1-10, H3-3A, HACD4, HADHA, HADHB, HBEGF, HCAR2, HCK, HDAC1, HEBP1, HEBP2, HERPUD1, HES1, HEXB, HEXIM1, HGS, HIKESHI, HILPDA, HIPK1, HIVEP3, HK2, HLA-B, HLA-C, HLA-DMA, HLA-DPA1, HLA-DRA, HLA-E, HM13, HMOX1, HNMT, HNRNPA0, HNRNPA1, HNRNPF, HNRNPH1, HNRNPH3, HNRNPK, HNRNPL, HNRNPU, HPCAL1, HPS1, HRH2, HSBP1, HSD17B10, HSD17B11, HSD17B4, HSP90AA1, HSP90AB1, HSPA1A, HSPA1B, HSPA5, HSPA6, HSPA8, HSPB1, HSPD1, HSPE1, HSPH1, HYCC2, ICAM1, ICOSLG, ID2, IDO1, IER2, IER3, IFI30, IFI44, IFI6, IFIT3, IFNGR1, IFNGR2, IGBP1, IGF2BP2, IGF2R, IGSF6, IK, IKZF1, IL10, IL12RB1, IL15, IL1A, IL1B, IL1R2, IL4I1, IL7R, ILF2, IMP3, INAFM1, INSIG1, INTS11, INTS6, IPO7, IQGAP1, IQSEC1, IRAK1, IRAK3, IRF2BP2, IRF3, IRF8, ISCU, ITGA5, ITGAV, ITGB2, ITM2B, ITSN2, IVNS1ABP, JAK1, JAK2, JAML, JMJD6, JPT1, JTB, JUNB, JUND, KAT6A, KCMF1, KCNJ15, KCNJ2, KCNK6, KCTD12, KDM5C, KDM6A, KDM6B, KDM7A, KIAA0930, KIF13B, KIF1B, KIF5B, KLF10, KLF13, KLF2, KLF3, KLHL24, KMT2C, KMT5B, KPNA2, KPNA6, KPNB1, KRAS, KREMEN1, KRT10, KRTCAP2, KTN1, KYNU, LAMP2, LAP3, LAPTM5, LARP4B, LASP1, LAT2, LATS2, LCOR, LCP2, LDLR, LEPROT, LFNG, LGALS1, LGALS2, LGALS3, LHFPL2, LILRA5, LILRB1, LILRB2, LILRB4, LIMK2, LIMS1, LIPN, LMNA, LNPK, LPCAT1, LRCH3, LRG1, LRPAP1, LRRC58, LRRC59, LRRFIP1, LSM1, LSM4, LSM6, LSM7, LTA4H, LTB4R, LUC7L3, LUZP1, LY6E, LYAR, LYN, LYRM2, LYST, LYZ, MACF1, MAF, MAFB, MAFF, MAFK, MAP1LC3A, MAP1LC3B, MAP2K3, MAP3K20, MAP3K8, MAP4K4, MAP7D1, MAPK6, MAPK7, MARCKS, MARCO, MAZ, MBNL1, MCL1, MCUB, MED13, MED28, MED30, MEFV, MESD, METAP2, METRNL, METTL26, METTL9, MFNG, MGAT1, MIA3, MICOS10, MIEN1, MIF, MKRN1, MLKL, MMP14, MMP9, MNDA, MORF4L1, MORF4L2, MPEG1, MPHOSPH6, MPZL1, MRFAP1, MRPL18, MRPL41, MRPL44, MRPL51, MRPL52, MRPS11, MS4A4A, MSN, MSRB2, MT-ND4L, MT-ND5, MT1X, MT2A, MTCH2, MTHFD2, MTLN, MVP, MX1, MX2, MXD1, MYDGF, MYO1G, MYSM1, MZT2B, N4BP2, N4BP2L2, NAA50, NAAA, NAB2, NABP1, NAIP, NANS, NBPF9, NCF1, NCF2, NCKAP1L, NCKAP5L, NCOA3, NCOA4, NDRG1, NDUFA1, NDUFA13, NDUFAB1, NDUFAF2, NDUFB10, NDUFB2, NDUFB5, NDUFS5, NDUFS7, NDUFV2, NDUFV3, NECAP1, NECAP2, NECTIN2, NEDD8, NEK6, NEMF, NEU1, NFIC, NFIL3, NFKB1, NFKBIA, NFKBIZ, NGLY1, NHP2, NIBAN1, NIBAN2, NICOL1, NIPSNAP3A, NKG7, NLRP3, NME3, NMI, NOL7, NOP10, NOP53, NOSIP, NPC2, NPM1, NPTN, NR1H2, NR4A1, NR4A2, NR4A3, NRAS, NRDC, NRIP1, NRIP3, NRP2, NSFL1C, NSRP1, NT5C, NUB1, NUCKS1, NUCLEOLIN, NUFIP2, NUMB, NUP153, NXF1, NXT1, OAZ2, OGDH, OGFOD3, OGFR, OLR1, OPTN, ORMDL2, OS9, OSBPL8, OSER1, OSM, OTUB1, OTUD5, P4HA1, PA2G4, PAFAH1B2, PAG1, PAPOLA, PARP12, PARP14, PARP9, PATL1, PAXX, PBDC1, PBRM1, PCF11, PCIF1, PCNX1, PCSK7, PDAP1, PDCD10, PDCD4, PDCD6, PDCL3, PDE4D, PDE4DIP, PDIA6, PDK1, PDLIM5, PDXK, PEDS1, PELI1, PFKFB3, PFKL, PFN1, PGLS, PHB2, PHF20, PHF5A, PHLDA1, PHLDA2, PHYKPL, PIAS1, PICALM, PIGC, PIK3AP1, PIK3C2A, PIKFYVE, PIM1, PIM3, PIP4K2A, PITPNA, PKN1, PLA2G7, PLAU, PLAUR, PLBD1, PLCB2, PLEC, PLEK, PLEKHB2, PLEKHG2, PLEKHO1, PLIN2, PLIN3, PLK3, PLSCR1, PMF1, PMP22, PNKD, PNPLA2, PNRC1, POLE4, POLR1D, POLR1F, POLR2A, POLR2J, POLR2K, POLR2L, POMP, PPCDC, PPDPF, PPIA, PPIB, PPID, PPIF, PPM1A, PPP1CA, PPP1CB, PPP1CC, PPP1R12A, PPP1R14B, PPP1R18, PPP1R2, PPP1R3B, PPP2CA, PPP2CB, PPP2R1A, PPP2R5C, PPP3CA, PPP4R3A, PPP4R3B, PPTC7, PRDX1, PRDX2, PRDX3, PRELID1, PREX1, PRKDC, PRKX, PRPF8, PRR14, PSENEN, PSMA1, PSMA2, PSMA4, PSMA5, PSMA7, PSMB1, PSMB3, PSMB8, PSMC5, PSMD1, PSMD4, PSMD7, PSME1, PSMG2, PTAFR, PTAR1, PTGER2, PTGES3, PTGS2, PTK2B, PTMA, PTP4A1, PTP4A2, PTPN12, PTPN6, PTPRC, PTPRJ, PTX3, PUM1, PURB, PXN, PYCARD, PYGL, PYURF, QKI, QSOX1, RAB13, RAB20, RAB2A, RAB31, RAB32, RAB4A, RAB5B, RAB5C, RAB7B, RAB8B, RABAC1, RAC1, RAC2, RACK1, RALB, RALBP1, RALY, RANBP1, RAP2C, RASGEF1B, RB1CC1, RBCK1, RBM12, RBM17, RBM26, RBM39, RBM5, RBM6, RBMS1, RBP7, RBPJ, RBX1, RCN1, RELT, RER1, RESF1, RETN, REX1BD, RFX2, RFXANK, RGCC, RGS1, RHBDF2, RHEB, RHOQ, RHOU, RIF1, RIOK3, RIPK2, RIT1, RMP64, RNASEH2C, RNASEK, RNASET2, RNF13, RNF141, RNF144B, RNF149, RNF168, RNF169, RNF181, RNF19B, RNF213, RNF24, RNMT, RPL13, RPL13A, RPL17, RPL18A, RPL19, RPL21, RPL22L1, RPL23A, RPL24, RPL26, RPL27, RPL27A, RPL3, RPL35, RPL36A, RPL36AL, RPL37, RPL37A, RPL38, RPL39, RPL41, RPL7A, RPL9, RPLP0, RPLP2, RPN2, RPRD1A, RPS10, RPS15A, RPS17, RPS18, RPS19, RPS19BP1, RPS2, RPS20, RPS21, RPS23, RPS24, RPS26, RPS27, RPS28, RPS29, RPS3, RPS4X, RPS4Y1, RPS6, RPS6KA3, RPS9, RPSA, RRAGC, RRBP1, RSF1, RSPRY1, RSRC2, RTCB, RTF2, RTRAF, RUNX3, RXRA, S100A11, S100A12, S100A4, S100A6, S100A8, SAFB, SARAF, SAT1, SBDS, SBNO1, SCAF11, SCAND1, SCIMP, SCLT1, SCPEP1, SDCBP, SDCCAG8, SDF2, SDF2L1, SDF4, SDHC, SEC22B, SEC31A, SEC61A1, SEC61G, SEC62, SELENOH, SELENOK, SELL, SELPLG, SEPTIN6, SEPTIN9, SERBP1, SERP1, SERPINA1, SERPINB1, SERPINB2, SERPINB8, SERTAD3, SF1, SF3B2, SF3B5, SF3B6, SFMBT2, SFT2D2, SFXN3, SGK3, SH2B3, SHFL, SHISA5, SIGLEC12, SIGLEC14, SIVA1, SKAP2, SLA, SLAMF1, SLAMF7, SLC11A2, SLC12A6, SLC16A3, SLC16A6, SLC25A5, SLC26A2, SLC2A3, SLC2A6, SLC31A2, SLC35A4, SLC36A4, SLC38A2, SLC39A8, SLC3A2, SLC44A1, SLC4A7, SLC5A3, SLC66A2, SLC66A3, SLC75A1, SLC7A11, SLC7A7, SLC9A8, SLCO4A1, SLFN11, SLIRP, SLTM, SMAD2, SMAP2, SMARCA2, SMC1A, SMC3, SMC5, SMDT1, SMG1, SMIM15, SMIM3, SNAP23, SNCA, SND1, SNF8, SNRPN, SNU13, SNW1, SNX10, SNX17, SNX18, SNX2, SNX27, SNX3, SNX5, SNX6, SOCS3, SOD2, SON, SOX4, SP1, SP100, SPAG7, SPATA13, SPATS2L, SPI1, SPPL2A, SPPL3, SPSB3, SQOR, SRC, SRGAP2, SRP54, SRRM2, SRSF2, SRSF9, SS18L2, SSB, SSBP1, SSR3, SSRP1, SSU72, ST13, ST14, STAG1, STAG2, STAT1, STAT5A, STAU1, STING1, STIP1, STK11, STK24, STMP1, STRN3, STX12, STX5, STX7, STX8, SUGT1, SUMO2, SUMO3, SUPT16H, SUPT4H1, SYK, SYNGR2, TAF10, TAF11, TAF13, TAGLN2, TALDO1, TAP1, TAPBP, TASL, TAX1BP1, TBC1D23, TBC1D9B, TBCB, TBL1XR1, TCF12, TCF25, TCF7L2, TENT4B, TES, TESC, TET2, TFEC, TFRC, TGFB1, TGFBI, TGM2, THAP2, THBD, THBS1, THEMIS2, THRAP3, TIMM17A, TIMM8B, TIMP1, TKT, TLE4, TLE5, TLNRD1, TM2D3, TMA7, TMCO1, TMED4, TMEM106A, TMEM126A, TMEM127, TMEM14B, TMEM14C, TMEM160, TMEM167B, TMEM176A, TMEM176B, TMEM256, TMEM259, TMEM50A, TMEM59, TMEM87A, TMOD3, TMSB10, TMSB4X, TMUB2, TMX1, TMX3, TMX4, TNF, TNFAIP2, TNFAIP6, TNFRSF12A, TNFRSF1A, TNFSF14, TNFSF15, TNFSF8, TNIP1, TNIP3, TNKS2, TNPO1, TNS3, TOB2, TOLLIP, TOP1, TOP2B, TOR3A, TOR4A, TP53BP2, TPGS1, TPM4, TPP1, TPP2, TPR, TPRKB, TPST2, TRA2B, TRABD, TRAM1, TRIM22, TRIM25, TRIM26, TRIM33, TRIM44, TRIM56, TRIP10, TRIP11, TRIR, TRMT6, TSPAN14, TSPO, TTC1, TUBA1A, TUBA1B, TUBB, TUBB4B, TUT7, TWF1, TWF2, TXN, TXNDC12, TXNIP, TXNL4A, TYMP, U2AF1, UAP1, UBA2, UBA52, UBALD2, UBB, UBC, UBE2B, UBE2D2, UBE2I, UBE2J1, UBE2L3, UBE2M, UBE2N, UBE2S, UBE2Z, UBTD2, UCP2, UHMK1, UPP1, UQCC5, UQCR10, UQCRB, UQCRFS1, UQCRQ, USO1, USP14, USP7, USP8, USP9X, UTRN, VAMP3, VAMP5, VAV1, VBP1, VCAN, VCP, VDAC2, VDR, VEGFA, VIM, VMP1, VPS36, VPS37B, VPS4B, WAC, WARS1, WASF2, WASHC4, WDFY1, WDR82, WHR1, WIPF1, WIPF2, WNK1, WTAP, XAF1, XBP1, XRCC5, XRN1, YBX1, YIF1A, YME1L1, YPEL2, YPEL3, YWHAB, YWHAE, YWHAZ, ZBED11, ZBTB1, ZBTB43, ZBTB44, ZC3H15, ZC3HAV1, ZCCHC10, ZEB2, ZFAND2A, ZFAND6, ZFC3H1, ZFP36, ZFP36L1, ZFP36L2, ZFP91, ZFYVE16, ZMAT2, ZMYM2, ZMYM4, ZNF148, ZNF217, ZNF24, ZNF316, ZNF331, ZNF430, ZNF622, ZNF644, ZNF654, ZNF655, ZNF706, ZNFX1, ZRANB2, ZSWIM8
